Paper: PMC13525491 (part 1 of 5)
Source: Rummagene, which extracts columns of genes from supplementary tables. Genes are given as human symbols even where the study used another organism, and not in the table's order.

Column: FSB2-40-e72246-s002.pdf-3-Name
Genes (7): HLA-G, ERVW-1, TP63, TEAD4, NOTUM, SDC1, CCNA2

Column: FSB2-40-e72246-s006.xlsx-Uniquely_expressed_proteins-Unnamed_1
Genes (76): NUSAP1, DSG3, GTF3C3, FBN2, SACK1B, METTL13, CARD11, HTT, NCOA5, BORCS6, WAC, MAGEA2, UBASH3B, PEG10, LRP2, HAT1, RABEPK, CCP110, ZMYM3, QTRT1, UBE2S, VIT, NAPB, NCOR2, CCDC50, DNAH9, VSTM5, CD81, TRMT61A, PMM1, CCDC137, PODXL, CLUH, TTC9, WRAP53, FYB1, MYH15, DIS3L, CDC27, MRPL23, MAGEA2B, ANAPC7, ATP7A, DESI2, CEP350, PIP4P2, RPP25L, LRSAM1, EPN1, DPF1, TRIM6-TRIM34, ZNF362, CDCA3, NFATC2IP, GMNN, TERF2IP, NRF1, NRM, CIP2A, ANO5, CKAP2, CACTIN, WDR77, ACTR6, MPP2, MZT2B, POLE, KANK4, ETNK1, PTGES3L-AARSD1, RBBP5, GMPR, AFTPH, XAB2, POLA1, RAD21

Column: FSB2-40-e72246-s006.xlsx-Uniquely_expressed_proteins-Unnamed_3
Genes (74): PI4K2A, TSC1, DNM1L, EHD3, INS, SLC23A2, YY1, SEC16A, UBA7, FAM219A, SLC7A1, TREM1, UBXN6, SYDE1, SUGP1, UBTD2, TGFBRAP1, SYNGR1, STBD1, GOLT1B, MRPL21, ALPL, QNG1, EXT1, TMEM115, TMOD1, RUBCN, TAPBP, CENPB, PNKD, CHN1, TFPI, TBX3, NTMT1, YPEL5, CGREF1, ITPR3, SDHAF2, RAB3D, RPAP3, PRRC1, SFRP1, RPLP1, DUS3L, PPP1R12C, GID8, NECTIN4, PSG9, MT1H, EFCAB12, HDHD3, ZNFX1, BLTP3A, LYPLAL1, FUT8, PCDH1, CDC42EP1, RIPOR2, PNPLA2, FHIP1B, BAZ1A, EZH2, WIPI2, WDR45, NFKBIA, TCF7L2, ITGB6, RAB23, STAT5B, TLR3, RAB24, ACTBL2, NECTIN3, HTRA4

Column: FSB2-40-e72246-s006.xlsx-Uniquely_expressed_proteins-Unnamed_5
Genes (87): MRPS25, DYNLL1, B4GALT4, CAND1, DDX60L, NT5C3A, LAMA2, PLSCR1, LATS2, DYNC1I2, HSD17B7, UBE2Q2, CAVIN1, NOCT, MTFR1L, KATNA1, TRAPPC5, MYO5A, CSRP2, POLDIP2, XIAP, NUF2, USP28, TRIAP1, PCDHB5, YBEY, RILPL1, AP1G2, MTR, IFI16, PIK3CD, ATP10B, HSPA1L, KCTD12, FGD2, NCBP3, ATP7B, ATP6AP2, KDM3B, PPIC, HDDC2, GCAT, HSF1, OAS1, GIT1, ERGIC2, POTEE, RALBP1, EIF3B, RAB2B, RUSF1, CUX1, LPCAT2, SMIM13, STARD5, JUND, HS3ST5, KDM5A, PLCD4, INTS1, SH3GL3, CHMP4C, SESTD1, NBEAL2, BEND3, SLC30A6, MRPL42, CDCA7, RTN4, WDR4, SOX13, AFG2A, NEK7, IQGAP3, NBEAL1, LACTB, UGP2, EXD1, USP40, BOLA1, VPS33A, PNKP, NDFIP2, CRBN, ARHGEF16, CCDC126, CNTN5

Column: FSB2-40-e72246-s004.xlsx-UPREGULATED_in_STB-Unnamed_1
Genes (835): GRN, CTHRC1, AUH, IFI35, TUBB3, PACSIN2, HGS, ACOT2, ARFGAP1, SLTM, HSP90B1, ESYT2, ALAS1, SGPL1, CSTF3, EGFR, COL4A1, PDXK, PVR, HSD11B2, DDX41, SEC31A, TRABD, PHLDA2, PPM1B, PEX13, TOM1L2, RUBCN, ACADVL, GALT, MROH1, MYO5B, CSRP1, DNMT3A, SLC9A1, CHMP4B, SLC27A2, TBC1D15, ANXA9, PDIA3, SEC61A1, LIFR, AKAP8L, RRAGC, LYPD3, SURF4, MAP7D1, TMEM115, TMOD1, MAN1A2, CLCN7, NECTIN4, SRPRA, RAI14, BCR, LIN7B, PSG9, TBK1, IFIT1, PFKL, COG1, GORASP2, TAP1, WIPI2, C11orf52, TPBG, GTF2E2, KIAA2013, REXO2, DNAJC1, RIPK2, COMT, CNPY3, MTM1, TOR1A, TGFBRAP1, VPS11, SLCO2A1, ACTN4, PLA2G15, EVA1B, TOR1B, DHRS9, NT5C2, USO1, SAT1, MCRIP1, IFIT5, MVP, PNKD, ATAD1, GPRC5A, RAPH1, IGSF3, CLIP1, CALR, DPP9, S100P, CD200, USP16, MBD2, PTPRF, GNAI2, DTX3L, QKI, TCP11L1, HYOU1, CTSA, PHACTR2, GSTA3, MYDGF, TIMM8A, LARP4B, ALG2, MX1, ECI1, SIGIRR, TP53I11, ARHGAP17, UCKL1, ELMO1, REEP5, TBX3, RAB17, PPP1CB, MYO5A, IL1RAP, NRK, TEX264, SDF4, EIF4A2, ARFIP2, CD274, LMAN1, PANK4, DNAJB12, VPS16, MIOS, GCDH, BET1L, FADS3, CTSH, UBR1, FHDC1, BAZ1A, AKR1B1, TDRP, OAS3, C12orf57, TMF1, LIPG, ENG, PACS1, PGF, VPS51, SCAMP3, YIPF3, SYNJ1, DNAJC11, FBLN1, RRBP1, CLDND1, HACL2, PUS3, SLC40A1, ESAM, FLVCR2, YIPF6, VEZT, U2AF1, PON2, SFRP1, TRIM26, BAG6, SELENOT, TMX2, DHX32, TECR, CDC42BPG, PARP14, LRCH4, TOM1, HSPB8, LGALS3BP, HDHD3, MPRIP, WDR97, GNA11, SAR1B, BTN2A1, ACAD9, SLC35E1, DCAF8, PDE4DIP, CAMK2G, LGR4, SLC44A1, ZDHHC5, SDC1, MEPCE, FLAD1, ST3GAL1, TFAP2C, CANX, GOLT1B, RCN1, RAB3GAP1, GLMP, ZBTB11, HMG20B, CNNM4, PICK1, IGF2BP2, CNPY2, NBPF11, ITCH, TBC1D9B, RBM5, ITGB3, LIN28B, ERAP2, DHRS7B, SLC7A1, STRA6, ATL3, INTS1, NFKB2, ATG2A, STARD10, EPS8L2, RAB11FIP5, TRIM25, NME3, SACK1F, ALG3, PRDX6, MED24, DCTN6, IFIT3, CPPED1, PAQR7, PDIA6, EIF2AK3, TRAPPC11, ACLY, TNS3, DIAPH1, GOLGB1, CMAS, SEC63, NDRG1, GBA2, AIP, ITGA1, RBBP6, FAM114A1, YIF1A, HSPA5, HPCAL1, RTN3, NCEH1, HTRA4, ABHD12, CRIP2, STX12, TM9SF4, TRIP11, SYNM, CLIC4, DNASE2, SRPRB, UAP1, PTGFRN, MAP3K4, CUL2, CAPN6, WDR13, EIF4G2, ISG15, ITGAV, SEC11C, GBF1, SWAP70, NFKBIA, ANXA4, SDF2, PGM2, RTN2, CYB5R1, MAPK9, POLR3D, FKBP14, STX5, HEXIM1, PARP9, PDLIM2, COL4A2, TMEM87A, UFC1, RNF25, SAMD4B, CORO1B, APP, CHMP6, ESRP2, GSDME, CALU, MAP1LC3B2, PHOSPHO1, ZNFX1, ISM2, LYPLAL1, COBLL1, GRAMD2B, RNF214, ABCF1, CANT1, EIF2B2, GNE, ARL6IP5, SPARC, CLIC3, STK10, OSTC, CD59, SLC2A1, FOCAD, MANF, IWS1, FSTL3, SORBS1, MT1H, RAB24, TMEM209, ITM2B, EHD1, DIABLO, RAP1B, TLR3, WLS, RHEB, STAT1, PPFIBP1, DCAF1, C2CD2, CDKN2AIP, FSD1, GSTA4, NECTIN3, LNPEP, ATP11A, ST3GAL4, HSD3B1, MYO1E, PALM, CC2D1A, MME, RANBP9, FURIN, NANS, ERVV-2, EHD3, MARK2, CDK11B, OAS2, CYTH3, GPR107, EMC3, LRRC15, ANKZF1, ACBD3, INPP5K, TNIP2, CD47, LGALS16, SMPDL3B, ACSL4, MAEA, ANKHD1, PDIA4, SACK1G, CYP19A1, ALG11, PNPLA2, STBD1, KYNU, HACL1, ECH1, GOLGA2, TMEM9B, FERMT2, PAWR, DAB2, HERPUD1, CCDC97, SIL1, TNFAIP2, DYSF, RAP1GAP, TPPP3, REEP3, NAPA, WFS1, HOOK2, TMED4, EXT1, TYRO3, OASL, PNKP, DNAJB11, TUSC3, NCSTN, NAGA, MTHFD1L, ANO10, RELA, SUMF2, RICTOR, ATP6V0A1, SLC38A9, TBL2, RDH13, ARFGAP3, NCOA3, SLC7A5, LAMP1, ERICH6B, RAB9A, STT3B, CTDNEP1, CHMP5, INPPL1, EPHB4, SRP19, GM2A, FBXL15, TBC1D20, SPCS3, ATP2B4, SUPT5H, SPCS1, GALNT2, SLC27A4, LGMN, PDCD2L, PNPLA6, SQLE, SEMA7A, OGDH, ATG3, AKAP8, CCDC186, NCLN, NOL3, CEBPB, TGM2, GPR108, TREM1, CPD, PPIB, COG3, TFG, NR2F6, CGA, PAXX, GAPVD1, GSE1, BZW2, DDX60, GOLGA5, EPN2, SLC39A10, ABHD16A, ITGA5, ARL8B, PDCD4, RASAL2, MAP1S, NAGK, PRCC, TSC22D1, HELZ2, COQ9, FAM107B, ACO2, PRR9, ECM1, ZNF598, CPVL, SYDE1, ZC3H11A, ACOX3, RAB5A, MAP7, KIAA1671, VPS18, OS9, ERBB3, TBC1D23, SYNE2, TMEM33, SLC23A2, CIITA, MYL4, TRMT1, PUS10, SPCS2, PDIA5, NLRP2, AK3, CA12, SH3BP1, RAP2C, SSR3, ZBED1, ERLEC1, CTSB, CASTOR2, TSC2, IFNGR1, GDI1, MPDU1, FDX1, CSNK1A1, TOR1AIP2, ECPAS, PAK1, EPB41L3, FNTA, RELL1, LMAN2, PKIB, HDLBP, ALG5, PRKAG2, HSPA13, FOLR1, EIF2AK2, HAGH, TM9SF2, ATXN2, TIMP3, ANKRD12, CSF2RA, ACSF2, HSD17B1, KRT18, SERINC1, SERPINB6, AKAP9, MOGS, MCAM, MT1F, TRIM33, ATG4B, SLC39A7, SEC24A, ADAM12, TMEM214, AKR1A1, HK2, NOMO3, SEL1L, PUM2, CRYAB, CPEB4, SERPINE1, MAOA, STK38, NPLOC4, SEC62, STAT5B, SLC4A4, RMDN3, B4GALT1, ANXA1, PPP5C, YPEL5, TINAGL1, SIRAL2, PROCR, HID1, TRMT2A, CLPTM1, RDH11, MFN2, DHPS, SENP3, ZBTB7A, MARCKS, SCCPDH, CD46, SCARB2, ABCD1, PREB, EPS8L1, VSIR, ADPGK, ZZEF1, SEC22B, AIMP2, PPP1R11, SDF2L1, BNIP3L, ZGPAT, NUS1, LSG1, KDSR, PKN1, RABGGTA, AP2A1, CDK5RAP3, TCAF1, AUP1, SLC3A2, OSBP, ATG13, OCIAD2, TAPBP, RASA1, CHPF, OPHN1, CRELD2, HM13, TUFT1, CPM, CBLB, ENDOU, C11orf68, COPE, JTB, RNF149, PGPEP1, TPP1, NRDC, CD55, ERVW-1, GNS, SEC16A, DDOST, SAR1A, GPT2, FTL, CLTB, SNX27, TFRC, CCDC93, BCAP31, CC2D1B, HLA-G, NXF1, GSTK1, SH3GLB2, RALGAPB, SUPT6H, HSD17B4, ZNF646, PCDH1, ERLIN1, SP110, C2orf72, RIPOR2, WDR45, INHA, ERBB2, MTUS1, CMPK2, TM9SF3, NCOA2, PSG2, TFPI, ARFGEF2, MISP, SEC13, CCDC22, C1GALT1, CGREF1, ABCF3, DLG5, SDHAF2, EFHD1, LPCAT1, NUCB2, PLIN2, FAM219A, MPP1, ARMCX1, ACTA1, ELL, PHLDB2, TRIM56, NEURL1, PLEC, AP4E1, TIMMDC1, CEP85, IFIH1, EIF4G1, FAM120A, CNN1, SLC12A4, NADK, GMPPB, PSAP, MGAT1, TSC1, GBP1, DNAJC3, C1orf21, WDR81, STAM2, GGA3, MESD, ANGPT4, RBMS2, RPN2, LPIN2, WDR91, SPART, RDX, FKBP8, PTPN12, GLG1, FNDC3A, MCFD2, SCYL1, FKBP2, IST1, ABCA5, TJP3, GTPBP1, ITPRIP, P4HB, COL21A1, C1QTNF6, SNAP23, KCNN4, ASS1, MTMR10, GOLGA4, GDF15, SEC24C, MIA3, SLC39A11, IRF2BP2, MTX1, BPGM, TLE3, STAT2, PTP4A2, ZCCHC8, MT2A, TRPV2, LRRC8D, NT5E, STX18, CRIPT, SLC4A2, SLC38A10, AKAP17A, MICALL2, PIP4K2C, TMCO1, GNG12, MINK1, RMC1, RAB6D, ERGIC3, HSPB1, BSDC1, HMGN3, PLCB3, IFIT2, BASP1, DERL2, TSPAN9, HEATR5A, CDC42EP1, RAB5B, KPNA6, TMED9, GAN, APOL2, RAF1, WWTR1, SUSD2, DOCK8, DNAJB9, MAN2A1, SNX9, CYP11A1, PELO, HSPA2, ALPL, LRRFIP2, WNT7A, QSOX1, TOP1, TACC2, PGRMC2, SLC38A2, CDH5, TMEM258, UBXN6, EZR, EAF1, MUC15, DDRGK1, ATP6AP2, G3BP2, TBC1D10A, TADA2B, ERP44, FN1, SLC19A1, GDE1, AKAP13, RILP, ATG101, DHCR7, NSF, RAB3D, KIF21A, HMOX1, GNAI1, SSR4, ODR4, PSG1, RYBP, PREX1, NUFIP2, CCDC9, GET4, UBA7, RGPD1

Column: FSB2-40-e72246-s004.xlsx-DOWNREGULATED_in_STB-Unnamed_1
Genes (1044): ISOC1, PRIM2, DCTPP1, SHROOM2, DCXR, HSD17B12, PFKM, UBE4B, SUCLG1, HMMR, RB1, NUDT3, NUDT1, VRK1, ALDH9A1, ERVMER34-1, FBXO30, ATXN10, SLC25A13, SF3B5, RPSA, EIF4EBP1, MRFAP1, S100A13, MTA3, UTP4, CLN6, PIN1, CCT4, UROD, CCT7, TOP2A, SLC1A5, LGALS3, RAB11FIP4, GCLM, ANXA7, ELOVL5, FRG1, CD2AP, KIF4A, BRI3BP, SMARCAD1, HSPA4L, UACA, PRMT1, SH3GL3, DHCR24, RPS3A, NEDD1, DNM2, GBP2, ERI1, DARS2, SMARCA2, RPL35, IPO5, FADS2, PTMS, TWF2, FUBP1, AACS, TNPO2, HIBCH, QDPR, DNAJC9, RPL5, CDCA2, PEG10, ECD, SNRPF, MPZL1, UBE2N, YBX1, AKAP12, ITIH5, POLE, EIF3C, RPA1, DHFR, KCTD12, RPL14, PHKA1, YTHDC2, SLC29A2, POLD1, MTHFD1, RRP9, CS, PPAT, LIMA1, RPS26, CAD, ERH, PRR5-ARHGAP8, RAB43, MRPL3, PGD, OSBPL3, ANXA11, GMNN, ATRX, PPFIBP2, ALDH1B1, LSS, PWP2, CRTC3, DCTD, DHTKD1, KLHL9, LMNB1, PYCR1, VRK2, LRRC40, CNDP2, FHL2, RPF2, MMGT1, MRPS9, DIS3L, DCAF13, SPTAN1, CSTF2, PEBP1, RPP30, NHP2, MYO1D, HNRNPU, DIMT1, S100A10, ORC5, TUBB2B, THOC3, PRKCI, SNRPC, DDHD2, PI4K2A, ELP1, RHPN2, HINT1, RBM47, API5, MKI67, RBM3, DHODH, NPM3, S100A16, RFC4, CISD1, LBR, CRYZ, MRPL47, C1orf50, TPM3, CCT2, SPAG5, GTPBP10, LMF2, ALYREF, TRMT1L, HSPA9, FKBP5, NCOA5, RRM1, MCM5, SERBP1, PAK2, NADSYN1, CTSC, LAMB1, UBE2T, XTBD1, QPCTL, KIF20B, TTC9, STAU1, SUPT16H, USP7, RRAS, DPYSL2, RAD23B, TMA7, METTL14, SCD, PITRM1, MAP4K4, CTNNBL1, NARS2, MLF2, PDRG1, LSM8, BAIAP2L1, CDH1, PARN, FOXRED2, NOC3L, MRPS35, ENAH, FRYL, DPF1, CORO1A, RPS4X, PRC1, B3GNT2, MDH1, NCAPD3, SH3BGRL3, NAMPT, MXRA7, SFN, HDGFL2, MTDH, PRPSAP2, RPL8, GRB2, ERCC6L, RPL6, TAGLN2, PIP4P2, SLC27A6, DLG1, DHX9, GSTO1, TNFAIP3, MCM2, HNRNPA1, TUBB2A, CUL4B, RBM17, USP28, TMEM205, PALLD, ARRB2, MAPK3, TP53BP2, SNRPB2, CNN3, CLDN6, ME2, CLIC1, CCNY, RRM2B, TOP2B, PHGDH, SMC6, CRYZL1, MCCC2, HNRNPA2B1, CSK, MRPL39, MRPL42, HAUS8, EIF4EBP2, TRIM5, G6PD, DFFB, JMJD6, L1TD1, UBE2S, CHORDC1, LANCL1, GLO1, NONO, SCFD2, TCEA1, MRPL28, SMC4, POP1, EBNA1BP2, CSE1L, TIPRL, NRM, FASN, CSTF2T, FLNA, GPHN, HMGN2, ELAC2, PGRMC1, DLGAP5, IPO8, CCNB2, BIN1, NT5C, AKR7A2, DCPH1, WASF2, CENPV, TYMS, GNA13, AHCY, SPECC1, CHLSN, MSH2, PODXL, MLH1, XRN2, CDCA7, ARF5, FUS, FPGS, PIP4K2A, CORO1C, RPL3, S100A6, RBMX, HGH1, PLEKHA7, POLR2E, RPS2, PINX1, VAPB, SNRNP40, DSCC1, METAP1, FKBP1A, UBE2F, EIF2B3, SEH1L, TFB1M, APPL1, MECR, NAP1L1, LGALSL, RECQL, CENPE, TPR, TMPO, ALDH6A1, KRR1, ECT2, RAB33B, VDAC3, CDC42BPA, HMGB2, PDP1, TUBB4A, APEX1, BUB3, RHBDF2, PRDX3, LIMD1, SLC12A2, YAP1, PSIP1, ESYT1, GMFB, CPOX, HVCN1, ASF1A, ACTN1, MAP2K1, LPCAT2, BCL10, MAP4, EPHA2, HNRNPLL, RACGAP1, MARCKSL1, PHYH, KANK4, RPS8, RBM14, G3BP1, PPP1R18, BCAT2, TMEM256, GEMIN5, GOT2, VWA8, RIDA, DEK, CWF19L1, CIP2A, AFAP1, HSBP1, RPS23, FAF1, AIDA, HMG20A, FILIP1L, ABRACL, UBA1, DYNC1LI1, DMD, NIPSNAP1, GPX8, SMC1A, SNRPD2, SHTN1, PKN2, PLEKHF2, MYO18A, PLXNB2, PPP3CA, NDUFS6, SLC25A24, THUMPD1, RRP15, HASPIN, ABHD10, TRIP13, MTHFD2, PPP1R14A, ANP32E, HMCES, ADGRL2, CASP6, RPS7, XRCC6, PPP2R3A, TMEM245, MAGEA4, RAP2B, IQGAP2, RABEP1, LSM4, ELP4, ZMYM3, COX20, MDC1, BCAT1, GCSH, MBOAT7, PXN, GNA12, MAD2L1, SMARCD1, AGPS, GMPR, CDCA8, TLN2, OPTN, IQGAP3, C6orf132, TENM3, ECHS1, GLB1, DLD, PTMA, CD276, MSH3, NIFK, LDHA, MBOAT2, IDH1, PRPF19, MORC3, ENY2, TEX10, SF3B3, TAF2, CAPN5, CACYBP, BAG2, ATE1, CAPN2, CADM1, NAA15, MRPL37, NPTN, CKAP2, IGF2BP1, SNRPD3, PFKFB4, MNAT1, VGLL1, LASP1, RPS3, ATP5F1E, PHB2, CASK, SORBS3, PSMB2, FABP7, RPL22, PLS1, ADH5, EMG1, IDE, P4HA1, CLN3, UBAC1, THYN1, CD99, ALDH3A2, TTLL12, SSB, AGRN, KDM1A, PAK1IP1, MYO1B, ITPK1, HPDL, PGAM1, NCOR1, RALY, ZNF787, ZCRB1, FHL3, DSP, RPL7A, CARS2, RPL10A, ULK2, PALM3, PPA1, HLTF, RPL19, BORCS6, EXTL2, NME1, CMBL, ASH2L, ACOT9, HNRNPM, SRP14, PROM1, CYB5B, NEK6, OSGEPL1, NBN, RABEPK, M6PR, UGDH, ENPEP, KIF1B, DECR1, TUBA1C, HNRNPA3, MSH6, RAD18, CMSS1, WRAP53, EIF1AX, TSLIG3B, SLC7A6, TWSG1, NCOR2, SMIM1, DIAPH2, VWA1, NUP62, BLM, PAIP1, RRP1B, NECTIN1, PPIH, CDC42SE2, ALDH2, OAT, SLC4A7, EXOSC9, ENOPH1, RWDD1, ARHGDIB, TTK, SNTB2, PGM1, SAAL1, ISOC2, PRPS2, POLR1D, PKM, NLN, MRPL13, RBM34, TMSB4X, RNF20, AJUBA, SUN2, F3, TBCA, RAVER1, MCUB, HPRT1, NCAPG2, SMYD3, RRAS2, SH2D4A, NUP37, ERVH48-1, PRKACA, NBPF20, MRPL50, TACC1, PPM1F, GINS4, EXOC4, ARHGAP10, CTNNAL1, PPIA, TFAM, HNRNPDL, CHCHD3, TUBB, EHD2, CNOT11, BAZ1B, PQBP1, UTP20, CAVIN1, GCA, TST, SUGT1, DUT, CKS1B, PPIL4, MAPK13, DNAJC8, RPL38, UHRF1, RPL32, MARS2, DIAPH3, ELAVL1, PDLIM1, TOMM70, SSBP1, SAMM50, CLU, PYROXD1, LIN28A, DSG3, SNX18, DLAT, ATF2, CAPNS1, FARSB, ARG2, SRSF1, MRPL11, ARRB1, SNX12, SLC20A2, STK24, PSMD10, RPS6, NCAPH, COL1A2, ADAM15, MAP3K20, ALDOA, LSM2, HEATR1, CSTB, HSDL2, GNPNAT1, CCNB1, PCNP, GNPDA1, MTMR9, CBX1, RAC1, PTPN1, NBEAL2, SKP2, KHSRP, LIN7C, SLC1A4, NUDT21, TRAPPC6B, EED, ATM, FAM169A, COL6A1, TPX2, FAIM, PPM1G, GJA5, SLC25A5, CAPZA2, AGL, CARD11, KNTC1, DUSP14, INA, RNPEP, ABCD3, CFL2, ZNF362, LAS1L, CNN2, HINT2, RPL15, WDR77, SRFBP1, MYBBP1A, RACK1, HPF1, XRCC5, PCMT1, MSN, SHMT1, TMA16, CARHSP1, PRDX2, PPP2R5D, SNX3, MAPRE2, LDHB, TXNDC5, SMC2, ATP5MG, CDV3, P3H1, SMAP1, SNRPB, MZT2B, LYAR, KIF2C, CEP55, RPS28, UXS1, PPP1R2, OLA1, ABHD6, SETD3, SLC27A1, SMC3, WDR4, BLVRB, SFPQ, MRPS18C, HNRNPH3, PEG3, LLGL2, AIFM1, KIF11, UTRN, AURKA, ATP5PB, ABCB7, GAPDH, RALBP1, GSKIP, RFC3, CROCC, CDK1, ADSL, GMPS, RFC5, MPI, C1QBP, RFC2, SF3A3, BLMH, PUDP, ALDH4A1, ANPEP, PSTPIP2, RPS19, ARL3, SET, RSL24D1, MRPS5, RPLP0, PC, MEMO1, TBC1D5, AHNAK, NES, PAICS, FKBP3, PRKDC, CALM2, LGALS1, FBL, TK1, ANXA3, JPT1, RPL26L1, FBN2, TIPIN, NUCLEOLIN, SSRP1, SRSF3, KIF20A, RAP1GDS1, REEP1, HSD17B10, DUSP23, EPCAM, GLRX3, ITSN2, AQR, RPL36AL, LYRM7, ESD, PARD3, NCAPG, KIF23, NOB1, RPL37A, EIF5A, RPS6KA4, FXR1, MAPK1, YWHAQ, MPDZ, ADIRF, S100A4, NUF2, ACOT7, RPS6KA1, STAU2, LRP2, GPI, KHDRBS1, ITGB4, MGAT3, TTYH3, TRIM71, RPE, CDCA3, MAZ, TJP1, MED28, SLIRP, SEMA4C, CDK16, PLXND1, CDC20, ACSL1, CCDC51, ECHDC3, PRMT5, RXRA, RPS20, HELLS, CBS, NUSAP1, RPS9, MOV10, TET1, FANCI, TSPYL1, TMEM120A, BUD31, QSER1, CHMP1A, PRPS1, ANLN, TCOF1, CDS2, POLR1E, UCHL5, MRPL1, IMPDH1, NCAPD2, FDXR, TRAP1, LRRFIP1, ADK, DKC1, HNRNPF, FNBP1L, COLEC12, MIPEP, GAMT, SUCLG2, XPC, CHAF1A, GSR, RPL28, KCTD9, SPTBN1, RPS29, SH3PXD2B, C19orf47, SNRPE, EPB41L2, SLC16A1, OTUD6B, TMPPE, AP3B1, GREB1L, GNB1, CDC40, TXLNG, CROT, RANBP1, PYGL, MEX3C, MCU, MRPL23, TTC27, APOBEC3C, WDR44, CLCN5, NDC1, GRSF1, ANO6, MPST, SLC25A15, IKBKG, NECTIN2, GTF2H2, NUP35, MCM6, NPM1, ASAP3, RTKN, DNMT3B, SRGAP1, CCDC50, CKS2, SOAT1, ACAT1, CAMKK2, LAMA1, PRKRA, PLRG1, TIMM10, C8orf33, PLS3, HSPD1, NUDCD1, TOMM40, BUB1B, POLA1, RPL31, NAE1, RPS5, MDH2, TACC3, RPS6KA3, RPA3, MYH10, SNRPD1, ASPH, SNX2, DEGS1, GRK6, PA2G4, LPP, LTA4H, ABCC5, CDC42, MRPL40, DNAAF5, ETV6, CRTAP, KIAA1143, PAFAH1B3, CETN2, KSR1, RPF1, PUS7, TXNDC17, ATP5F1C, METTL15, NDUFV2, RPL12, TPRKB, PCNA, HIC2, MRPS30, POLA2, CHD4, TRIM29, PSAT1, ACTL6A, RBPMS, KPNA2, DDX18, YWHAH, PFN1, ACAT2, HMGA1, PPP2R1B, UBASH3B, STOML2, RPL21, LIG1, PFKP, YWHAE, PHF6, BTF3, TTC4, ZNHIT6, ECI2, GIT1, PPP4R1, MAT2B, DCPS, NLE1, ALDH7A1, CAST, VPS36, NAA50, CDC27, HMGB1, HAUS6, DNMT1, CASP3, PARP1, LOXL2, ARPC5, CPSF3, FABP5, SRSF2, MOB1B, TUBA1B, PPP1CC, NASP, AP1M2, TMTC3, OPA1, LAMA5, MRPL16, PLXNA2, NOCT, CPNE3, ARHGAP35, ATP5PO, TMSB10, NDC80, CGN, RBBP4, EPB41L1, NPC2, FBXO22, STMN1, ABLIM1, WDHD1, PAPSS1, LRCH1, MCM3, BAD, PSMG1, SKA3, IPO11, JAM3, EPS15L1, FLNB, SUB1, MGLL, IGBP1, HSPE1, GALM, EIF2AK4, COXFA4, THG1L

Column: FSB2-40-e72246-s004.xlsx-UPREGULATED_in_EVT-Unnamed_1
Genes (712): STK38, ASL, LRRC15, HSPB1, TRAPPC11, TLN1, COG3, SLC38A9, TM9SF3, GSE1, PPM1B, GNE, SWAP70, MICALL2, SLC25A22, HACL2, CASTOR1, ARID3A, PARP9, FDX1, NDUFAF1, CORO1B, CRLF3, SUMF2, TIMMDC1, SDF2, PLCB3, GCDH, VPS16, HAUS7, CD59, TAP1, BRAF, PSME2, SCARB2, UBE2L6, PTPN23, PSG1, ALDH5A1, HAGH, PHKA2, UBE2Q2, NEK7, TMED4, GNG12, NCOA2, SERPINH1, EGFR, MUC15, RGPD1, ATP6V0A1, QKI, KCTD12, TOM1L2, NECTIN3, SLC38A10, MYL4, PDIA3, YIPF3, POLG, NMI, CALR, PALM, GM2A, VSIR, PTGFRN, ATAD1, LGMN, PSAP, ABHD12, INPP5K, TM9SF4, PPIB, LATS2, GAPVD1, BEND3, COPB1, QSOX1, CERS5, MAOA, CD55, PDIA5, TBL1XR1, GLG1, KDSR, CGA, PAK1, NBPF11, MTMR10, MOGS, FHDC1, CANT1, IFITM2, C1QTNF6, HOOK2, PDLIM2, PANK4, DIAPH1, TRIM25, ERICH6B, ATP13A1, OS9, PLCD4, CRYBG1, RAP2C, CDH5, CNPY3, MTM1, RAP1B, XRN1, DLG5, HSD11B2, ESYT2, PIGK, MPRIP, PKN1, IFIT2, PPFIBP2, UCKL1, SLC27A4, RIPK1, HSD17B1, GRAMD2B, PPP1R3D, HSD3B1, RNF25, RIPK2, RAI14, CD47, TNFAIP2, OAS1, SETDB1, ABCD1, MAP7D1, ISG15, LNPEP, NSF, CLDND1, IFI30, GRPEL2, PCDH1, FKBP2, GBP1, FMR1, CMPK2, HTRA4, MGAT3, ACTN4, MIA3, MAN1B1, CTSL, EPB41L3, PHLDA2, KCNN4, ACSS2, TMEM214, CDKN1C, SDC1, UBQLN4, VPS39, CYTH3, VPS11, CRIP2, SEC16A, GLA, PRR9, STT3B, USO1, TRMT2A, NUCB2, FN1, FAM114A1, SACK1G, ERVV-2, NT5E, ASS1, TUBB6, LIN7B, COTL1, CAMK2G, HELZ2, STX12, ITPRIP, RELL1, AKR1A1, CLPTM1, ITGB1, ABHD16A, LIFR, RYBP, YIF1A, C1orf21, CDK9, SYNJ1, MCRIP1, AIF1L, LYPLAL1, PTPRF, GPT2, FAM120A, VPS52, NDRG1, SORBS1, CSRP1, IFNGR1, PGPEP1, ANKZF1, TBL2, ADAM12, TUBB3, RANGRF, SCCPDH, CNNM4, ADGRE5, TIMP3, SEL1L, PLA2G15, S100P, CRAT, GALNT2, ECM1, MGAT1, ENDOD1, TBC1D2, MAP1S, TRIM26, SLC4A2, FKBP14, TYMP, RAB6D, TEAD3, ADAM8, PTP4A2, DNAJC1, SYVN1, ABCA5, SYMPK, ATP10B, MAPK9, ERBB2, ARL6IP5, SUPT6H, PLBD1, TRIM21, RAPH1, SDF4, COBLL1, ESAM, NAGK, CORO2A, STAT2, SSR4, CMAS, EXOC1, HMGCS2, PML, EIF2AK2, CKAP4, OGDH, LPIN2, SAT1, ARHGAP17, RCN1, LRRC8D, TOR1A, CLCN7, REEP5, GDF15, ERAP2, GOLGA5, WDR91, PPP5C, NBAS, EIF4G1, PI4KA, GDE1, TMEM63A, SLC39A7, ERBB3, RER1, SRGAP2, GPC1, SEC11C, ANO10, SPCS3, COMT, HERC5, GBF1, CCDC97, WNT7A, PXDN, CD274, MORF4L2, ITGA1, HMOX1, BOLA1, ECH1, STXBP1, RNF214, C1GALT1, ASAP3, IWS1, ADA, CTR9, GLMP, DIP2B, CCDC134, SUSD2, RBM25, C11orf52, PGM2, EPHB4, GCN1, HM13, SCAMP3, ATG9A, GAA, ATG101, HDLBP, SLC25A15, TOR1AIP2, ZBTB10, HSPB8, CKB, ITGAV, COLGALT1, PREB, XIAP, NCOA3, RAB11FIP5, MAN1A2, IFI35, NEK9, C2orf72, ALG5, CALU, TBC1D9B, GCAT, GDI1, PIK3CB, GRN, CHMP5, RNF213, MAP1LC3B2, PHLDB2, GALNT3, TOR2A, ARNT, EPN2, USP40, TSPAN14, PDCD4, HMG20B, EML2, ERLEC1, ALG11, ESRP2, CRELD2, HSPG2, SLC31A1, ELMO1, ARFGEF2, RICTOR, MYO5A, RAB9A, LARP4B, ATP11A, CTSA, CHPF, P4HA2, TDRD7, ERLIN1, OAS2, TJP3, GNA11, CCDC186, DERL2, SLC4A4, BAZ1A, BCAR3, DNAJB9, LGR4, IRF2BP2, ATG2A, CDYL, BABAM1, SLC23A2, B4GALT4, PFKFB4, TUSC3, KIAA2013, ANXA1, MYDGF, FBXL15, CYP19A1, ZC3HAV1, MARF1, ADPGK, RPN2, IFIT1, CD46, ST3GAL1, CLIC3, CEBPB, TYRO3, UBE2A, CLIP1, AFAP1, FAM107B, CD200, BPGM, KIAA1671, CSF2RA, MYO1E, ISM2, AP1B1, ARHGEF16, PLOD1, LGALS3BP, BZW2, NME3, HEATR5A, SLC35B2, CBLB, ANKRD12, HSD17B4, TOM1, DYSF, TRIP11, GPR108, MAN2A1, FAM234A, UBXN6, RDH13, P4HB, PARP14, MME, MAP3K4, ECI1, FNTA, SEC31A, TECR, ANGPT4, ING2, SPARC, ASPSCR1, BSDC1, RILP, CD276, NPLOC4, PTPN12, BIN2, INPP4A, KPNA6, CDK11B, HYOU1, ZZEF1, SEC62, RTN2, UAP1, DPM3, SEMA7A, SAR1B, EVA1B, NAGA, OPHN1, IFIT3, CDC42BPG, FSTL3, TUFT1, GOLGA2, ERGIC3, DHX32, SYNE2, ACADVL, ARSA, TNS3, ARHGEF2, CPM, DNAJB12, ACSL4, AK3, ACOT2, TFRC, MX1, APP, DDX60L, TM9SF2, SERPINE1, ALPL, SCYL1, CLIC4, RASA1, RAB3D, GNS, CEP85, TRAPPC3, ACBD3, GLUL, CPEB4, ENG, ADAR, RRBP1, INTS1, MBD2, OASL, DDI2, LMAN1, ATP6V1B1, MMP14, FADS3, ENDOU, TRIM56, HLA-G, TPP1, FRYL, ANXA9, SDK2, MCFD2, BET1L, RTN3, CLN3, GOLGB1, GGA2, ALAS1, LPCAT1, TPBG, ACSF2, USP16, TBK1, PHOSPHO1, GBA2, WDR13, EIF4A2, SLC2A1, SASH1, SH3GLB2, MEN1, OPLAH, AKAP17A, AKAP8L, PSG2, BNIP3L, PLIN2, TP53I11, B4GALT7, SP110, FLVCR2, SESTD1, ARHGAP45, TPP2, NCSTN, FSTL1, SLC35E1, STIM1, TMEM209, EVI5, PDE4DIP, MANF, SIN3B, ITCH, IFI16, SLC29A1, CRYAB, SLC16A3, PFKL, SEC22B, MPDU1, SYNM, RBCK1, SACK1F, COQ9, MROH1, MCAM, OSTC, CAPN6, GSDME, GSTK1, PELO, CHID1, DDX60, SLC39A10, FMNL2, ITGA5, PLEC, FBLN1, CC2D1B, EHD1, POLR3D, APOL2, RALGAPB, TSC22D1, SLC44A1, DCAF8, GTPBP2, DNAJC10, PGGHG, STAT1, PIGG, FOSL2, TLE3, SNX27, TMEM87A, ACTBL2, NADK, RABGAP1, DHRS7B, WDR97, UXS1, GOLGA4, TBC1D15, ARFGAP1, SLC19A1, LYPD3, DTX3L, DGKZ, PAM16, SERPINB6, COL21A1, RAB5B, MTR, COL4A2, MT1F, ELL, COG1, ATP6AP2, RBMS2, ERP44, VPS51, CHMP1B, DNAJB11, OAS3, SEC24A, CCDC9, ERVW-1, PLOD3, DAB2, GPR107, SH3BP1, STARD5, MED8, NFKB2, IFIT5, HPCAL1, IFIH1, NBEAL1, COL4A1, SQLE, LIN28B, PPIC, PBXIP1, DPP9, FERMT2, DGKA, ALDOC, ITGB3, SP100, SLC40A1, GJA5, TINAGL1, SLC9A1, PPME1, GNAI1, ATL3, SLC27A1, IL1RAP, DGLUCY, VEZT, PIGS, WWTR1, GOLGA3, KIAA0319L, YIPF6, PCK2, CUL2, FURIN, GAN, TSPAN9, HLA-C, HEXIM1, SMPDL3B, FNDC3A, MICALL1, HERC4, CYP11A1, TBC1D10A, COPG1, LRRFIP2, B3GAT3, ECE1, PPFIBP1, GORASP2, GALNT1, KYNU, STK10, TRPV2, MTOR, ACTR1B, KRT18, RRAGC, SH3GLB1, RELA, VMA22, IGSF3, GTPBP1, ST3GAL4, EIF2AK3, CRBN, TBC1D20, SRPRA, PLEKHO2, SURF4

Column: FSB2-40-e72246-s004.xlsx-DOWNREGULATED_in_EVT-Unnamed_1
Genes (889): UBE2N, VWA8, RTKN, GMNN, CNOT12, MRRF, SRFBP1, FBN2, ANLN, MTHFD1, APOBEC3C, MECR, RPS6, BUB3, RPL35, RRAS2, HAT1, HVCN1, MRPL1, S100A13, CDCA3, JPT1, PFKP, TMTC3, PPM1G, SRGAP1, SNRPE, XTBD1, KIF11, RB1, RRP15, SAAL1, SRP14, ESF1, AJUBA, SMYD3, LAS1L, FADS2, NLRP2, MPST, SRSF2, CAB39L, NONO, CENPV, NAP1L1, HASPIN, UTP14A, NSA2, CGN, RPL31, MYO1B, FLNA, ECD, ARF5, MAD1L1, MCCC2, CLN6, EIF3C, RBMXL1, RPL22, UBE2T, TBCA, OSBPL3, NCOR1, PSAT1, KATNB1, PIP4P2, ABCF2, KIF23, MRPL47, TTC27, DIAPH3, AIDA, ATP6V1D, PTMA, KIF2C, FDXR, TUBB2B, RPS26, CENPE, TRIM71, DNAJC8, LPP, RBM14, SLC27A2, PRPS2, DDX52, C1orf50, ARHGAP18, GDPD3, GSR, ANXA7, FECH, CASK, TENM3, ERI1, RFC2, DCAF13, DLAT, ATXN10, BUB1B, CD99, RPS2, SERBP1, PAICS, ADGRL2, RPL26L1, AKAP12, APLP2, DIAPH2, VGLL1, SH2D4A, CHMP1A, FANCD2, WDR44, PUDP, RSL24D1, AEBP2, FRG1, SNRPD2, CNN2, CS, SSB, DDX27, KIF4A, EIF2S3, RTRAF, WRAP53, ARL3, TTC4, MRPS30, RAP1GDS1, CNN3, PSTPIP2, CARD11, ACTA1, NDUFAF2, SLC2A3, WDR43, MRPL23, GSPT1, MCM3, NUDT21, TOMM40, RBPMS, ZNHIT6, SPINT2, FNBP1L, PGRMC1, MMGT1, ITPK1, SH3KBP1, EPB41L2, UCHL5, PPA1, RPS20, FBL, CD81, SHROOM2, HCCS, EIF3F, TPD52, RBMX, PPP1R14A, MAPRE2, MZT2B, LAMTOR3, XPC, MARS2, HAUS6, DFFB, CTPS1, RPP30, SLC7A6, DSCC1, RPS4X, BLM, SLIRP, RPS5, TYMS, KIAA1217, WDHD1, MCM6, VAT1, POLR1D, NDC1, ENAH, AIFM1, NPM1, KIF1B, TMSB4X, ARRB1, SLCO2A1, PSMA4, PTMS, UTRN, HSBP1, SFPQ, GEMIN5, BCAT1, GMPS, PNO1, SMC1A, INA, PSPH, RPS29, SNRPD3, DHFR, PLEKHF2, XRCC6, SLC20A2, ATP5MG, TWSG1, TCOF1, RPL34, UTP20, NPM3, POP1, KHDRBS1, CEP55, APPL1, TIMM8B, PALLD, THG1L, RHBDF2, RFC4, UHRF1, GLRX3, DNAJC9, MCAT, NOLC1, RPLP1, SFN, DOCK9, MEX3C, L1TD1, TP53BP2, HELLS, TJP1, PPP4R1, PGK1, RPL10A, SPAG5, SUN2, GRSF1, LIN7C, HNRNPD, ZYX, BIN1, LDHA, SF3A3, SMARCA2, ARG2, POLR2E, FAF1, RPE, BTF3, EHD4, CASP6, GGCT, RBBP4, PAGE4, RPL12, RANBP1, NOCT, RBM47, PCNP, NPC2, GRK6, HMGB1, LRP2, FUBP1, RPL18A, HTATSF1, HSPE1, RPL36AL, KIF20B, GRWD1, KLRG2, SCD5, TIPIN, ALDH4A1, HEATR1, RPL38, PHF6, ACAT1, ALDH9A1, TTC9, DDAH2, CETN2, DNMT3B, RPL28, NDUFA2, RPL23, FANCI, MSI2, ICMT, RAB33B, CCT5, KHSRP, SMC2, ABCB7, LTV1, TMPO, BCL10, MRPL3, SHMT1, CCDC50, RPF2, RPS14, CKAP2, PCNA, PALM3, PAK4, DSG3, CACYBP, PKM, EPCAM, SSBP1, FILIP1L, SNX12, ATP5F1C, SORBS3, HMGA1, HPDL, MTMR9, HSD17B12, TGS1, VRK1, NADSYN1, PDE12, NUDT1, RPL3, MDC1, IGBP1, MRTO4, MRPL39, PRC1, EMD, EIF2AK4, HGH1, MAP3K20, RPL13A, C6orf132, CTNNB1, FBXO22, S100A10, SPTBN1, AP1M2, GINS4, LGALS1, MRPL4, MRPL16, CADM1, CDC42BPA, UBE2F, RP2, TPM3, RPS15A, VDAC3, MKI67, TRIM5, TTC1, CDCA7, FABP7, ACAT2, RAD18, LOXL2, AGPS, CLU, GPRC5A, IKBKG, RPS27, NASP, ENPEP, UACA, IPO4, EBNA1BP2, PGD, ZW10, EIF1AX, RPS3A, SLC25A6, S100A16, SMARCD1, PGAM1, PLS3, ARHGAP35, WDR77, LIG1, CHCHD3, EEF1B2, RFC5, STAU2, PFN1, VAV2, MYO1D, TRIP13, AFAP1L2, TRAP1, FOLR1, TRMT10C, SLC25A5, PHKA1, DRG1, RHPN2, MDH2, PROM1, MRPL58, RPL13, G3BP1, TFAM, PLEKHA7, NAXE, RPAP3, MRPL48, TAGLN, TAGLN2, RPL18, PRIM2, EPHA2, MSN, CKS1B, ERVH48-1, EIF4E, PLEKHG4B, DLG1, RPS25, CSE1L, CDV3, MAP2K1, TIMM13, HSPD1, TIMM9, RACGAP1, RBM17, NAA50, TXNDC17, TET1, YWHAQ, PQBP1, HMCES, NHP2, RPS7, RFK, FSCN1, DERA, AQR, ADSL, MRPS9, MAD2L1, EEFSEC, IMPDH1, NOP53, NPTN, CSTF2T, SNRNP40, PINX1, NDUFAF4, PHLDA3, ACSL1, SLC12A2, EIF3M, DCPH1, PUS7, IDE, CBS, RRP1B, CD2AP, SPTLC2, TOMM22, SMARCAD1, IQGAP3, GAMT, FAM169A, RPA1, NCK2, NUCLEOLIN, EIF2B3, CLDN6, GOT2, FASN, PPP2R3A, RPL37A, RPL26, HDGFL2, DDX10, KIAA1143, MYBBP1A, CDCP1, FABP5, RAN, EIF2S1, CCDC86, METAP1, LSM8, ERCC6L, TLN2, TTK, HNRNPA1, HSPA4L, SPR, BLMH, RPL23A, PCMT1, SRM, ALAD, COPS4, GSTO1, RPL32, ITGA6, MSH6, TOP2A, EBP, TPRKB, LRPAP1, TRIM29, ADK, RRM1, METTL14, EMP2, RPS6KA4, NUP37, RPA3, TUBB2A, PPP1R2, YAP1, CASP3, IPO11, ETV6, MCM2, PKN2, CDCA8, NIPSNAP1, RPS18, ABHD10, UBAC1, RPS24, PES1, MTHFD2, OCLN, DCTPP1, JMJD6, TACSTD2, ANP32A, NOB1, RABEPK, PPP1CC, CORO1A, ERVMER34-1, LRRC40, NUSAP1, MRPL11, CDC42, TKT, APEX1, SEPHS1, PARP1, HNRNPM, IQGAP2, NAA15, MRPL50, CAST, EEF1A2, HNRNPA0, QSER1, RPL7, NUBP1, SCD, AACS, RPL4, FAU, DYNC1LI1, DDX18, EIF5A, PEG3, LDHB, SELENOI, PPL, UTP4, GCLM, DNMT1, SF1, NCAPD2, GEMIN7, CTHRC1, PIN1, RPS16, CDCA2, POLR1E, MRPS2, SNX3, FKBP3, STK24, HSPBP1, GPN3, PPP1R8, FEN1, LASP1, C8orf33, MRPS18C, GSKIP, CYSTM1, BUD31, MRPL13, NCAPH, NOP2, UBE4B, TUBA1B, GNPNAT1, NUP35, MAK16, FAIM, MED28, DHX9, TACC3, DKC1, SNRPA, EPB41L1, RPL7A, HNRNPA2B1, CTNNBL1, XRN2, RPS13, RPS23, REEP1, POLD2, MRPS28, RBM3, MAZ, RCL1, SPINT1, PDLIM1, COBL, RPSA, SMC3, CLIC1, NLE1, AGL, RPS8, POLR2I, RFC3, GTF2H2, FKBP5, PTBP3, KYAT3, RACK1, PHB2, MRFAP1, RRM2B, GOT1, SET, FOXRED2, NIP7, ITPA, NDUFB11, NOP58, RPL24, DFFA, CTNNAL1, LRRFIP1, CAPN2, PTGR1, HIBCH, DNAAF5, NOL7, NUDC, RPL14, RAC1, COX7C, NME1, RPF1, CMBL, RPL27A, ARRB2, ATAD3B, PTBP2, CDC20, HLTF, OAT, CCT2, PA2G4, PIN4, UBE2S, GPI, SF3B3, VWA1, ANXA3, SLC1A4, PMVK, DDX21, NOP16, PPIH, NLN, SKA3, HPRT1, DDAH1, CCNB2, ALYREF, KRT80, CCT7, ANXA11, RNPS1, EED, EXOSC9, USP7, TMEM245, MCM4, MYADM, RPS19, AURKA, TPX2, PEG10, DLGAP5, DCTD, CDH1, TUBGCP3, ZNF787, REEP6, WDR4, PRR5-ARHGAP8, MYL9, SLC39A14, SAE1, ECT2, TEX10, RPL6, SORD, HADH, RPL37, TCEA1, VRK2, ABCC5, COX20, VBP1, ARMC6, EEF1E1, SNRPB, F3, HNRNPF, GLO1, PPAT, CHORDC1, TIMM44, DPYSL2, IGF2BP1, RPL15, RPL11, B3GNT2, SPTAN1, BLVRB, CRYZ, NOP10, SNRPC, PSMD12, CWF19L1, NIFK, RPS21, DIMT1, UROD, RPLP2, HNRNPR, EHD2, PRMT1, FN3KRP, RPS9, ASH2L, BCAT2, ENOPH1, HSPA9, KIF20A, TOE1, FPGS, TOMM70, COLEC12, TSPYL1, NECTIN1, YBX1, ZNF362, SF3B5, IPO5, NEK6, OLA1, PSIP1, CKS2, CHAF1A, GPHN, LYAR, FXR1, CCDC6, PAFAH1B3, NDC80, MRPL40, GREB1L, SH3BGRL3, PAK1IP1, MID1, THYN1, S100A6, TPI1, PPIL1, SSRP1, NRK, RRP9, NRM, GTF2F1, CCT4, MBOAT7, RPS6KA1, DDHD2, TSTD1, RPL19, LTA4H, CYC1, ERH, RAB11FIP4, ESYT1, DBR1, EIF3I, TMA7, SAMM50, PHYH, RPL35A, QDPR, LIN28A, KANK4, SLC1A5, CORO1C, IMP4, ISOC1, SMC4, LLGL2, PRDX3, HNRNPU, RPL8, PPP2R1B, SUPT4H1, ELOVL5, SHTN1, SNX18, RPL27, SLC27A6, RPLP0, ZCRB1, GAB1, CNDP2, STAU1, SLC29A2, TK1, ACOT7, CMSS1, XPNPEP1, GNA12, ENTPD4, TMEM256, LSR, MBOAT2, AP1S1, USP28, GAPDH, CCT3, RPS3, ABCD3, MLF2, FARSB, NUCKS1, KPNA2, PODXL, RPL5, RPL21, DUSP23, SMAP1, PTPN1, NCAPG, MAPK13, G6PD, SUCLG1, MSH2, CDK1, NCAPG2, CHLSN, RAB8A, MYH10, SLC6A6, XRCC5, ANXA8L1, MTDH, FUS, ATP5PB
